Paper: PMC4609085
Gene lists read by software from the paper's tables and supplementary files (Rummagene). Names were converted to human gene symbols, whatever the organism studied; row order is not kept.

Column: 12864_2015_2044_MOESM9_ESM.xlsx-AF9A-Unnamed_1
Genes (151): CIDEA, APRT, CSNK1G1, RHOC, IST1, FAF2, UEVLD, TERT, UGP2, A2M, SRP68, SLC3A2, UBFD1, ATP4A, CSDE1, LMAN2, CD14, KRT6A, LYPLA1, NAXE, ITCH, FAM120A, FN1, TPRG1L, FGFR3, HSP90B1, DNAH9, CD44, CHST13, MAT2A, LRRC8C, FDPS, RHOF, GNAI1, SNAP23, NUP93, OLA1, RDH14, SDHA, LBP, RAB27A, CCT5, XPO4, GNA11, ADH5, AP2M1, BRWD1, ACTG1, PAPSS1, RHOA, GNB1, OS9, LASP1, BIN1, PTPRF, TBC1D1, RHOG, SLC22A5, SNX17, UBC, AUP1, PFKL, ATP6V1D, ATP10D, SNX12, RPS6KA3, CBS, A1BG, BLVRA, VPS25, SUPT5H, CD5L, WARS1, STAMBP, CCT2, DHFR, SLC26A8, ABHD4, CCT3, ACAP2, VPS29, PGD, OPLAH, CACNG2, COG2, SLC16A1, CAPZA2, MFGE8, NUDCD3, SNX27, ASL, KARS1, WASL, ACLY, CDK1, UBA5, JPT1, DDX19A, ATIC, ATP6V0A1, TNC, ZSCAN31, STRIP1, PAPSS2, TRAPPC9, RAB22A, THOC5, CHMP7, PPA2, TMPRSS2, COPG2, GNG5, SMC3, CCT4, MYO1D, CYRIA, SDC2, YBX3, CAPZA1, CNGB1, TXNL1, SLCO1A2, ATRN, ACO1, ACTN4, COPA, S100A8, VPS35, SYCP3, RHPN2, MVB12A, VPS54, CFL1, CCT7, OXSR1, CACNB1, CD151, TRAF7, ADSL, ARRB1, EHD1, AK1, PPA1, TBCC, TMSB10, P4HB, MON1A, RAB11A, CD47, SPINT1, CHMP6
